Source: Rummagene, which extracts columns of genes from supplementary tables. Genes are given as human symbols even where the study used another organism, and not in the table's order.

Genes (26): GPR34, ARG1, LTF, DDIT4, HRH4, SMPD3, CEACAM8, RAB44, MMP9, ALOX15, ITGA2B, CYSLTR2, CLC, PI3, FCRL5, IDO1, IL5RA, G0S2, MMP8, PER1, PIK3R6, ABCA13, JCHAIN, FLT3, CRISP3, PTGDR2
Column: fmed-07-624576.nxml--Ensemble_ID; fmed-07-624576.nxml--External_ID_gene
Caption: between control and asthmatic patients were observed in the transcriptomic assay (P < 0.05). **Table 3**  The 26 protein-coding transcripts most differentially expressed (P < 0.025) between the group of controls and patients with allergic asthma, listed by their fold change valueALOX15IL5RASMPD3CLCPTGDR2HRH4CYSLTR2GPR34FCRL5RAB44JCHAINPIK3R6IDO1MMP8LTFCEACAM8G0S2ARG1DDIT4PER1CRISP3ITGA2BABCA13MMP9PI3FLT3

Paper: PMC7904892
